Paper: PMC12577370
Gene lists read by software from the paper's tables and supplementary files (Rummagene). Names were converted to human gene symbols, whatever the organism studied; row order is not kept.

Column: 13321_2025_Article_1107.nxml-Table_1-ID
Genes (8): IDH1 GBA1 ALDH1A1 MAPK1 VDR PKM FEN1 PPARG

Column: 13321_2025_1107_MOESM1_ESM.pdf-0-target
Genes (7): ALDH1A1 PPARG PKM GBA1 MAPK1 FEN1 IDH1
